Paper: PMC11019400
Source: Rummagene, which extracts columns of genes from supplementary tables. Genes are given as human symbols even where the study used another organism, and not in the table's order.

Column: mmr-29-06-13213.nxml-Table_II-Target_protein
Genes (5): CD274, HMGA2, HOXB13, MAP2K1, MST1
